Paper: PMC10160040
Gene lists read by software from the paper's tables and supplementary files (Rummagene). Names were converted to human gene symbols, whatever the organism studied; row order is not kept.

Column: 41419_2023_5836_MOESM1_ESM.docx-2-Primary_antibody
Caption: in the LASCPC01 NEPC cell line decreased the abundance of NE markers (Supplementary Fig. **S1A, B**)  Supplemental File 1
Genes (9): CD274, CTLA4, IFNA17, NKX3-1, ENO2, AR, CHGA, KLK3, CHRM4
